Paper: PMC11971357
Gene lists read by software from the paper's tables and supplementary files (Rummagene). Names were converted to human gene symbols, whatever the organism studied; row order is not kept.

Column: 41467_2025_58499_MOESM1_ESM.pdf-2-Unnamed_0
Genes (6): RPS18, RPS19, RPS17, RPS15, RPS16, RPS13
